Paper: PMC9981462
Source: Rummagene, which extracts columns of genes from supplementary tables. Genes are given as human symbols even where the study used another organism, and not in the table's order.

Column: 41563_2022_1464_MOESM9_ESM.xlsx-Fig_S10-Unnamed_4; 41563_2022_1464_MOESM9_ESM.xlsx-Fig_S10-Unnamed_7
Genes (7): CCL2, CCL3, CCL4, CCL5, IL17A, IL31, IL6
